Paper: PMC5590913
Gene lists read by software from the paper's tables and supplementary files (Rummagene). Names were converted to human gene symbols, whatever the organism studied; row order is not kept.

Column: pone.0184209.s007.xlsx-Sheet1-Unnamed_1
Caption: of candidate miRNAs with genes associated with haloperidol drug function was predicted by miRWalk **S6 Table**  The interaction of candidate miRNAs with genes associated with haloperidol drug function was predicted by miRWalk.(XLSX)  Click here for additional data file
Genes (15): ABCB1, ADRA1A, ADRA2A, BDNF, CYP1A2, DRD1, DRD2, DRD4, FOS, GNB3, HRH1, HRH3, HTR2A, KCNE1, RGS4

Column: pone.0184209.s007.xlsx-Sheet1-Unnamed_2
Genes (22): ABCB1, ADRA1A, ADRA2A, APOA5, BDNF, CHRM2, CYP1A2, CYP2C9, DRD1, DRD2, DRD4, FOS, GSK3B, HRH1, HTR2A, KCNE1, KCNH2, MAOA, RGS4, SCN5A, SLC6A3, UGT1A3

Column: pone.0184209.s007.xlsx-Sheet1-Unnamed_3
Genes (21): ADRA1A, ADRA2A, APOA5, BDNF, CHRM2, CYP1A2, CYP2C9, CYP2D6, CYP3A4, DRD1, DRD2, FOS, GSK3B, HRH1, HTR2A, KCNE1, KCNH2, RGS4, SCN5A, SLC6A3, UGT1A4

Column: pone.0184209.s007.xlsx-Sheet1-Unnamed_4
Genes (18): ADRA1A, ADRA2A, BDNF, CHRM2, CYP1A2, CYP2D6, CYP3A4, FOS, GNB3, GRM3, GSK3B, HRH1, HTR2A, KCNE1, KCNH2, SCN5A, SLC6A3, UGT1A3

Column: pone.0184209.s007.xlsx-Sheet1-Unnamed_5
Genes (18): ADRA1A, APOA5, BDNF, CHRM2, CYP1A2, CYP2C9, CYP2D6, CYP3A4, FOS, GNB3, GRM3, GSK3B, KCNE1, MAOA, SCN5A, SLC6A3, UGT1A3, UGT1A4

Column: pone.0184209.s007.xlsx-Sheet1-Unnamed_6
Genes (18): ADRA2A, BDNF, CHRM2, CYP1A2, CYP2C9, CYP2D6, CYP3A4, FOS, GNB3, GRM3, GSK3B, KCNE1, KCNH2, MAOA, SCN5A, SLC6A3, UGT1A3, UGT1A4

Column: pone.0184209.s007.xlsx-Sheet1-Unnamed_7
Genes (15): CHRM2, CYP1A2, CYP2C9, CYP2D6, CYP3A4, FOS, GNB3, GRM3, GSK3B, HRH1, KCNE1, SCN5A, SLC6A3, UGT1A3, UGT1A4

Column: pone.0184209.s007.xlsx-Sheet1-Unnamed_8
Genes (10): CYP1A2, CYP3A4, FOS, GRM3, GSK3B, KCNH2, SCN5A, SLC6A3, UGT1A3, UGT1A4

Column: pone.0184209.s007.xlsx-Sheet1-Unnamed_9
Genes (6): CYP3A4, GRM3, GSK3B, SLC6A3, UGT1A3, UGT1A4

Column: pone.0184209.s008.docx-0-Gene
Caption: identified that miR-22 and miR-29b could also target TSPO, DRD1, GCH1, ATP1A1 and ATP1B1 **S7 Table**  In-silico target prediction of miR-22 and miR-29b with neuroscience panel of genes that were found to be altered with haloperidol treatment.(DOCX)  Click here for additional data file
Genes (5): ATP1A1, ATP1B1, DRD1, GCH1, TSPO
